Paper: PMC8484693 (part 2 of 3)
Gene lists read by software from the paper's tables and supplementary files (Rummagene). Names were converted to human gene symbols, whatever the organism studied; row order is not kept.

Column: mmc4.xlsx-Meiotic_divisions-Table_S3_Differential_expression_analysis_results
Caption: level between all the identified cell types, we performed differential gene expression (DGE) analysis (**Table S3**)  Table S3. Differential expression analysis results, related to Figure 2
Genes (524): GOLGA8N ADIRF STOML2 RPL13 ACTA2 FAM153A LYPD4 H2AJ NDUFAF3 SAYSD1 PSMB6 CARNMT1 AK1 RAN RPP30 TIMP1 TEKTL1 SOD2 RPLP1 KRT10 GOLGA6A TNP1 C19orf53 SPATA4 PSMB1 KIF5B DCUN1D1 MRPS30 CMTM2 ROPN1L TEX50 CATSPER4 MORF4L1 DYRK1B SPATA31C1 MT-ND4L TUBG1 TMEM243 RNF175 CDRT15L2 ZPBP2 GOLGA8B TEX22 CAPNS1 CATSPERH NBPF20 GHITM TMSB10 EFCAB10 FIBP GAGE13 NDUFB2 IFT22 CXorf51B RNASE1 TP53TG3D GTF2E2 MT-CO1 NXN TUBB4B TMEM190 ACAT2 RPS5 CATSPER3 LACTB2 GOLGA8Q AMY1C FTMT LRRC73 CHKA NKX6-1 SSNA1 CSTF3 APOE ANKRD9 COMMD1 MORF4L2 TPM2 MT-ND2 VCX2 RETREG2 PRM1 PLCZ1 DNAJC5B TMA7 LYAR MTPAP CXorf66 NDUFS3 ACRV1 CBLN1 TOMM20L URI1 GOLGA6L4 NPIPB6 C2orf92 DESI1 PRDX4 ANLN RPL7A NPIPB7 LZIC GOLGA6L22 ELAVL1 GNA11 PGAM2 TFPI CENPW TAF9 TP53TG3B RUNX2 PSMF1 C5orf52 WASHC3 TMEM210 EIF5A ACTL10 AGAP9 MLF1 SYPL1 MT-ND4 MAP7D3 FNDC4 NKIRAS2 GSTA1 CETN1 SPATA9 C11orf96 RAB32 TMEM38B CCDC42 ZMYND10 PPP1R36 LOC102724594 RPL41 PPP2R3C MMP24OS PPP1R27 INO80C WWOX MAPT HMGB3 RPL10 TLE4 POMZP3 METTL22 GABARAPL1 FAM8A1 HPSE SUCLG1 C5orf46 SF3B5 KLF4 TIPRL RPS4X NRG1 GAGE12F GLRX3 LOX ITM2B WFDC3 PSMG1 ABHD1 TMEM191C CCDC183 TXNL1 PHF1 AMY1B GYG1 DRAM1 GOLGA6L9 COXFA4L3 NPIPA1 RANBP1 MRPS9 LARP6 SPCS1 TOMM22 URGCP-MRPS24 CTSF COPS3 SNRPC PSMD8 VDAC2 ATP5PO FTH1 ATP6V1F SSBP1 TCEA2 HDGFL1 CDKN3 PDHA2 RPL19 AMY1A TXNL4A CLXN CMTR2 HSPA2 SRRM1 NDUFA5 ORMDL3 LMNB2 SPMIP8 CCDC7 GOLGA6L2 KRT17 CD63 DYNLL1 PTGDS DDHD1 UPF3B MISFA SCIN ISOC2 AKAP17A FTL MGAT4C SPATS1 NDUFC2 RGSL1 KIZ TRIM28 DGCR6L ROPN1 TESMIN CHRDL2 AKIRIN1 LDHC CIMIP6 JUNB TUBB2A PPM1A GRINA COPS5 ARPC2 MRPS24 NDUFA12 COL25A1 MT-ND5 RPL38 TBC1D15 TMBIM4 TYSND1 SLIRP INSL3 RSPH9 TPPP3 RPL18A HERC5 EMC3 MZT2B KLHDC9 GPCPD1 FTCD NSRP1 ADO NOAZFP ETFB EIF3G DDX39A NPAS2 TOR2A YBX3 PCP2 GCA NME5 MTDH SLPI GSTM3 NSMCE1 FOS ACR XYLT2 PIH1D2 TP53INP2 ARL3 PKIG CENPU AKAP12 VCX3A ETFRF1 FAM181A MMAA DPCD RPS29 MLEC AARSD1 MRPL21 CAMLG SPINK2 VCF1 IFTAP HNRNPLL MRPL36 BEX3 CYTH2 MT-CYB VIM CRISP2 CMTM1 PIERCE1 JUN EEF1AKMT4 RNF11 RAB11FIP4 SYTL2 RPS27 BUD31 TOMM20 BTG1 ZNF560 SPATA31F1 LYSMD2 SPAG6 MRPL41 ACTB CIAPIN1 NELFE GGTLC2 NFU1 RBAK-RBAKDN MORN2 C20orf144 WIPI2 MT-CO3 RPS24 PRPH B2M YIPF6 MYG1 SLC44A2 LRRC71 CFAP210 DCN PSMD11 PSMC1 MIF LRRC8B TRIM69 HSPB7 PRPS1L1 JPT1 BBIP1 H2AB3 DYNLT1 IGFBP7 PHF11 GTF2A2 SPANXN5 MYL9 TPT1 RPL39L TMSB4X SEC61B HSFY1 DYNLT3 S100A4 PLEKHB1 SIGLECL1 RLIG1 TRAPPC12 CCDC90B NABP1 FREY1 RNF114 UCHL3 SNAPC1 RRP1B ANKRD53 GFUS NBPF9 PPA2 TTC34 RNF139 CFAP141 ZMYND15 U2AF1 LYL1 ETDA LYRM1 PDK3 MTA1 CCDC117 PACRG NUTM1 LGALS1 CCT3 TXNDC2 ELAVL2 PIAS2 CACYBP NPC2 S100A6 AKAP19 SNX16 MGP ZSCAN5A CFAP95 SPATA31G1 BTF3 POPDC3 TRAPPC2L SH3GL3 SRSF2 SF3B6 PMPCB EMC6 H2AZ2 MRPL17 CCDC110 MYL6 PSPH SPANXC SPACA5B PFN3 CCT5 SOCS7 MRPL42 EIF1 GOLGA6L7 PHF7 MEA1 CD74 MRPS33 GORASP1 PSMD6 MPC2 LSM3 SPATA3 CCDC27 PRM2 ROPN1B TMX4 SAC3D1 GOLGA8A IDH3G MT-ND1 GOLGA6L10 MRPL34 RPS28 LEPROTL1 TALDO1 CIBAR1 UQCR10 MRPL51 STK32C MT-CO2 ARL6IP4 TBPL1 SERPINF1 RPL29 DHRS4 MORN5 PPP3R2 RPS6 CST3 MT2A ASRGL1 SLC27A5 ATAT1 CDIPT SPACA5 DERL1 SERP1 DUSP15 CHPT1 PRM3 ATP5F1D RNH1 IL13RA2 ATP23 FAAH RTRAF RPL17-C18orf32 RBP7 MAD2L2 MT-ND3 ZFAND4 ARF1 TEAD2 MIEN1 PBXIP1 EIF5B RETREG1 IGFBP6 TMEM225B ATP5IF1 RPS7 ALKBH7 PSMB2 TSSK6 NBPF14 CDKN2A RPSA USP8 MRPS15 YBX1 MTX1 MT-ATP6 PABPN1 CFD PSMG2 PFKP C19orf18 TMEM126A TUBA3E RPL21 CFAP300 LYPLA1 TBC1D28 RPS10 VPS28 PDCD5 TIMM23 HSF1 STK40 CAMK4 DNAJB9 ATF5 MICOS13 RNF7 TAGLN BOD1L2 ECRG4

Column: mmc4.xlsx-Early_spermatids-Table_S3_Differential_expression_analysis_results
Caption: level between all the identified cell types, we performed differential gene expression (DGE) analysis (**Table S3**)  Table S3. Differential expression analysis results, related to Figure 2
Genes (403): MED7 INO80C CXorf65 SPANXN5 TJP3 DRAM1 PPP1R2C ACTL10 TLE4 SOCS7 DDHD1 B2M PRSS55 LYPLA1 LPGAT1 TEX13A SPINK2 MRPL21 DNAJC5B IQCF2 BBIP1 GSKIP CDRT15 SDHB WIPI2 CCDC117 DYRK1B WDR26 CCT2 MIF RNF175 HSF1 DLK1 UBE2U LYZL1 RPS4X CKB PPP1R36 SPACA1 PPP3R2 TOMM20L FBXO36 PIH1D2 SPANXC LRRC34 YBX1 FUZ USP1 REEP6 DUSP15 CCDC183 HSFY1 AKAP14 SPMIP9 GTF2IRD2B NDUFC2 SNAPC1 SPATA31F3 TESMIN TP53I3 MLEC PRKAR1A KLK13 KLF4 RPL10L CDHR2 S1PR2 CCT7 NEDD1 PTGDS FAM229A FUNDC2 TMF1 SRRM1 C20orf144 TMSB10 SPANXA2 ASRGL1 KIF2B MYL9 FAM221B IQGAP2 NALF1 TEX22 GDPD3 BRD4 PMS1 DUSP21 CTSF FAM76B INPP1 RPL41 TBPL1 ISG20L2 ADAD1 PRR30 SAMD4A SF3B6 CFAP141 TSPYL5 SERF2 SPAG6 VDAC2 DCN DDX25 AKAP17A KDELR2 RIBC1 RAB11FIP4 ZPBP2 WDR1 RPL10 PSMB2 ETDA ADO FAM120B RPL37 PSMG2 H2AP RPLP0 FTMT DERL1 TMSB4X SPMIP2 BAG1 SPCS1 SECISBP2 MRPL42 MORF4L1 ARMC3 TP53TG3D MISFA TEX51 STX2 PDCD5 MGP SYPL1 UBE2J1 C4orf36 PDHA2 SPANXD CFD SERP1 RPL21 PSMB6 ZCCHC13 PRH1 PCM1 PLPP6 LRWD1 C1orf56 CCDC179 SPPL2C LKAAEAR1 RIOK3 RPS28 PFN3 ERGIC3 PPM1J EIF4H BBS5 DYNLL1 PIBF1 MATCAP1 AKAP4 U2AF1 APOE SYAP1 LYAR SSMEM1 SPATA9 KIF5B POPDC3 CXCL16 LIPT2 IGFBP7 IQCF6 TMEM31 FAM187B RASSF8 SVIP MT2A ABCC3 CCDC90B RPL18A RLIG1 GLRX3 SH3GL3 SLFNL1 CCDC110 SLC25A44 BAP1 PLBD2 SLC25A41 CMTM2 MYL6 NRG1 TMEM239 RRP1B ZFAND3 MORN3 CARNMT1 SUN3 CETN1 MMP20 NDUFA13 RPL39L SELENOM ZNF688 S100A6 MORN5 GRINA NDUFA8 TSPAN6 SEC61B DNAJC10 RSBN1L PSMB7 IZUMO3 CIMAP1B CCDC159 SPEM1 BOD1L2 SPATA16 CAGE1 GTF2IRD2 ACKR5 CFAP95 TXNL4A TEKTL1 LRRC3B CCDC169 USP7 C3orf22 FTL PSMG1 OXCT2 MEX3C MAP7D3 IQCF1 HINT1 CT83 PFKP H2AZ2 STK35 ANKRD53 TXNDC9 SPANXA1 SAXO5 CCDC7 LRTM3 GGNBP2 UBE2N MAP1LC3B PRDX4 TXNDC2 GKAP1 TMBIM4 GLIPR1L2 CCDC188 ZNF75D C9orf153 FRMPD2 ATP5PB C20orf141 CIMAP1D MMAA BTG1 LDHC JUNB INSL3 RAD23B SLPI XBP1 NDUFS3 RTKN2 PDILT PPA2 PHF1 MPC1L DYNC2LI1 C1QTNF3 MMP24OS RPL34 IFTAP AKIRIN1 ROPN1 RNF139 P3R3URF LOC102724594 CCDC88A GTF2A2 LRRIQ1 PSMD6 WBP2NL EEF2KMT DBF4 PMPCB H2AJ PRKAR2A CUL9 SUDS3 XAGE1A TCEA2 MCTS1 SNX16 JPT1 MTIF3 GGH FAM24A FOS REEP5 NDUFB5 SPZ1 STK40 TP53TG5 PLAAT1 UQCRB LACTB2 LYLDT1 CCT6B WASHC3 IQCF5 PTDSS2 DDAH2 PSMB1 RPS27 ETFRF1 DYNLL2 TTLL10 PIAS2 RETREG1 UNC13C PDK3 KIZ GGTLC2 NADK2 ABHD16B USP44 GID4 TEX52 DGCR6 MAN1A1 DPCD DYM PSMA4 PRM3 CENPU SPATA4 ZNF563 UPF3B PELP1 IGBP1 SPESP1 RNF44 RPL12 FBXO3 TXNL1 PBK SOD2 TOR2A PSPH BCL10 EIF1AX EPB41L3 TOMM22 RPLP1 LRRIQ3 PSMD11 TMX4 PAQR7 ATP6V1F CAMLG NXN REXO5 LELP1 C11orf42 RNF11 SSX2IP NAA20 IL13RA2 HPSE MTDH ZSCAN5A PPP1R2B TEX44 CLGN C2orf92 MPST FAM8A1 TMEM225B BRDT ETNK2 FHL1 RTRAF TP53TG3B RSPH9 KGD4 RANBP1 TIPE1 SPANXB1 DYNLT3 DDX39A

Column: mmc4.xlsx-Late_spermatids-Table_S3_Differential_expression_analysis_results
Caption: level between all the identified cell types, we performed differential gene expression (DGE) analysis (**Table S3**)  Table S3. Differential expression analysis results, related to Figure 2
Genes (740): EIF3G RAD23B DDRGK1 CAST STARD3NL PDHA2 PRDX5 AGPAT2 ANKEF1 MT-CYB RRP1B CHMP1A LAPTM4A SPATA12 YBX1 CSNK1G2 CCDC90B REEP6 IGSF9 SPATA7 CENPU PRH1 UBE2J1 ACTL9 GSN HYOU1 SFXN3 GDPD3 MRPS7 C3orf22 MYBPC3 PTMA RPL6 ETNK2 JUN GABARAPL1 DDX5 ECRG4 ISCA1 FRMD3 PPP2R1B NDUFAF3 TEX50 TRMT5 SNX16 MYG1 RAMP3 TUBA8 ALKBH7 LYL1 SPANXA1 KRT15 RPS4Y1 IFT22 GNA11 NPIPA1 TTLL10 GOLGA6A KLK13 SMARCB1 GOLGA6L6 RPL22L1 FAM209A TP53TG3D RNF141 SPATA31C1 FAM241B SRSF5 S100A6 SORBS3 B2M G2E3 DDX39A COPS5 EXOSC3 CIB2 ABHD8 CT83 MTPAP C1orf174 MT-ATP6 HBZ TTLL2 SHARPIN MRPS15 SRSF2 C11orf96 SLC44A2 FAM153A C22orf42 FKBP7 SERP1 TIPE1 GARIN6 RGMB EEF1G AKAP19 RBBP6 DNALI1 TEX35 TXNL4A GARIN4 CIMIP1 CCDC70 FNDC4 LPAR6 C10orf120 NGLY1 FBXO39 C3orf18 E2F4 KIF1C CIBAR1 TM9SF2 STARD9 RIOK3 RNFT2 BTF3 C2orf92 NUP58 CCDC80 DPF1 PLBD2 ARL2BP MT-ND2 RPS2 C5orf46 CYB5R2 SRRM1 DRC1 GUK1 ACRV1 RETREG1 RNF44 SPANXN5 PAIP2 DDX3X AQP7 TSPAN6 CDKN3 AKAP14 RPL39L IER2 EIF4G1 SERPINF1 ZMIZ1 ARPC2 RNASE11 KRT10 PRM3 NDUFAF7 MGP CUL4B MAPK3 RPLP1 SPANXD SPATA24 GUCA1A ROPN1B NARF MTDH EAF1 TMEM89 DCN C6orf120 CIRBP RTRAF GOLGA6L10 ERICH2 EMC10 TSSK6 MKRN2 LTAP1 TEX55 GFRA2 TTC19 ANKMY1 LMNB2 ATP5PB TUBB4B ACTB ZMYND15 FREY1 SRP14 CBY3 PGAP2 GK2 CFD SYAP1 H2AC18 NDUFB6 TMF1 CAMLG PFN1 CTDP1 MRPS24 MEA1 ZNF513 RPS26 MLEC EMC6 HMGB4 PDK3 TAF9 TEX51 FAAP20 TPT1 GFER DRC4 HSPA1A FNDC8 ATP6V1F CMTM1 MAP1LC3A TCEA2 RUVBL2 MMAA ASRGL1 TEX22 IFT57 DLK1 CSTL1 GARIN5A TMBIM4 NRIP3 CFAP90 OTUB2 AGAP4 FTMT MT-CO1 CCDC27 TNP1 H2AJ SCRT1 TMX4 DNAJB7 RNF138 FAM76A RDH8 GSTP1 TMCO2 C20orf144 NPIPB2 HSD3B7 RPL18 VCF1 QSOX1 FOS PSAP RPL41 TUFM GOLGA6L22 MYH11 VPS37B TRIM36 PFKP ESS2 MDK GORASP1 ATAD1 ADGRG1 INSL3 WSB1 NPIPB6 HERC5 CCDC183 BBIP1 PGRMC2 ACR TBC1D21 SIVA1 TMEM191C CD63 PHLDB1 GRINA ACTL10 TP53INP2 CCDC82 PPP1CC FAM217A RPL17-C18orf32 MTFR1 TXNL1 WRN CWC15 GYG1 KNSTRN NDUFA5 PCYT2 H2AZ2 HSPB1 DNAJA4 GOLGA6L9 SESN1 GADD45G SMIM23 ZFP36L1 NOTCH4 EIF4H CEP350 SLPI DPCD XBP1 C8orf74 VGLL3 PEX26 PPP6R3 KIZ SHCBP1L CAPZA3 UNC13C GSTA1 ZNF706 EPN1 UBL4B AKIRIN1 CYP51A1 TAGLN TUBG1 SPACA9 NRBP1 SLC38A7 RPS4X ZCCHC13 ADD1 SPANXB1 CRISP2 TP53TG3 TFG FAM81B HLA-A JPT1 CCDC196 OSER1 CEP170 PDE1A PSMD8 ORMDL3 MFSD12 DNAJC5B FAM181A CXCL16 GRID2 TXNDC2 RAB11FIP4 GGTLC2 PHETA1 FUNDC2 LMNTD2 CCDC7 MSTO1 MYCBPAP EIF4A1 CCSER2 SH3GL3 C5orf52 GRB10 TBC1D28 MT-ND4 SGTA CATSPERH ELP5 FHL1 PELP1 VCX PGK2 RNF139 BZW1 NPIPB12 RBM8A ZNF331 ADO CAND2 COX5A HGS VCY PPP1R2C CFAP68 TPM2 ADIRF PCBP4 KHDC1L TMEM190 MATCAP1 GADD45B SLC66A2 RPL23 CBY2 CIMIP6 CCDC188 ACTA2 MYL6 CMTM2 NDRG3 MEX3B NDUFA12 ARL4D MFSD6 RANBP1 ATXN1L ZNF444 MISFA TLE4 MTCH2 SLC25A41 AFAP1 DUSP1 CYB561A3 PIAS2 SPMIP9 PSME3IP1 MT2A WDR55 RPS10 STK32C STARD6 SPATA46 C11orf42 CARNMT1 DNAJB2 NPIPB3 SRPK1 BAG5 ROPN1L SRRM5 MMP24OS IGFBP6 CTNNA2 RPL21 TSPYL5 TNP2 GOLGA6L7 ZNF428 SELENOM FTH1 WDR26 SMG7 SPATA9 FHL5 UBE2N PCBP2 GSTT4 PAQR7 RNF11 RPS6KB2 SPMIP10 ZNF91 RPL10A ABHD16B FRMPD2 CALCOCO2 TMEM191B ANKRD9 STAT6 STK40 MAFG GOSR2 ACP1 SPMIP6 PEDS1 SMKR1 TUBA4A DYNLT3 MORN5 ACSS1 MIF DDR1 RPL12 BANF2 KXD1 RBAK-RBAKDN PES1 VIM MLF1 TMSB10 INPP1 RNF114 TEX54 PPM1A HMGB3 SPACDR PDCD5 GOLGA6L2 SLC35A5 GRK4 MAT2A CFAP97D1 FIMP1 CENPW FOXP4 DUSP15 NPIPB4 HINT3 DGCR6L PRRX1 URGCP-MRPS24 C16orf95 UBE2D3 MOB2 CD46 OGDH H2AC19 SLC25A28 ATL3 DYRK1B COL9A3 ATP5PO MIB2 IGDCC3 RPRD1A GARIN3 MS4A5 FAM8A1 RAC3 PPIA BOD1L2 FAM187B NLK HMGN1 SPACA1 VPS45 MED7 PSMD3 PHF7 FAM177A1 CLK4 ARAP1 HAT1 VCX3B WIPI2 CXXC5 AK1 MPC2 TIMP1 POLDIP3 GPR18 TMEM31 RORA ZNF385C ATF5 FAM209B GPX1 PDZD8 NDUFB2 H3-3B CTDSPL2 MPP2 HEMGN PPP1CB TSPAN15 RETREG3 SPATA4 SURF2 MRPL51 SOCS7 TFAM MIDN CFAP263 RPL39 CCDC57 IRGC APOE MCF2L2 TEX26 LGALS1 TMEM259 PACRG SIRT2 CITED4 IL13RA2 NXN STOML2 TMA7 RPS27 HSFY1 GOLGA8N PTGDS BEX3 YWHAG CLCNKA EQTN MT-CO3 SBDS BRD4 NUDT21 GPI MAT1A TMEM239 MCRIP2 TTC23L EHD1 PTK7 SULT1A1 BTG1 ARMC12 RAB3IP PLAAT5 DDAH2 ODF2 FAM229A IFITM3 CCDC144A ADAM17 SLFNL1 IDH3G TRAPPC12 RNF151 TRIR MRPL36 GAPDHS CIMAP1B DUSP21 AKTIP SPANXC KBTBD7 PPP2R2B TEX46 CIMAP1D MTX1 AAMDC HMGN2 SRPK2 CYP17A1 THAP5 TRIM11 SVIP TRMT2A TCP10L RNF148 MYL9 ITFG2 GHITM NFIC PAOX RFX1 EML2 ARHGAP35 MT-ND1 RPL34 AGAP9 KLK11 IGFBP7 RPL10 TEKT5 DNAJC9 MRPL42 TSEN34 SNRPN S100A8 DESI1 PLAC8L1 CHPT1 RPL18A GTF2A2 ACSL1 BSCL2 TMEM160 IRF1 GTF2IRD2 MT-CO2 CIMIP2A DRAM1 CST3 DDX3Y RPS28 ODC1 TRIM17 SIRT1 DHDDS TMSB4X PPP1R18 NFKBIB PEX5 SRSF1 SPANXA2 ZSWIM9 S1PR2 EIF5B TAFA2 MED21 KIFC1 CCDC88A RBP1 GTSF1L PKD1 MT-ND5 DES MARCHF8 PPP3R2 PACS2 NOAZFP NCDN MARCKSL1 FBRS SDHAF1 RETREG2 CDIP1 SPATA31F3 GPC2 BAG1 CTSF NOLC1 PPP1R7 LRRD1 LYAR SPMIP3 SMIM12 SF1 LMBR1L PFN3 ZNF688 ROPN1 S100A4 PHC2 AGPAT4 TMEM150A BSDC1 LPIN3 LYPLA1 CLXN COPS3 PBXIP1 ITM2B RCN2 RPL13A TEAD2 PHF1 H2AP MORN2 KLHDC9 ACAT2 DHX57 SPMIP4 LELP1 PSMA4 JUNB PRDX4 RABIF AKAP4 DNAAF6

Column: mmc4.xlsx-PMCs-Table_S3_Differential_expression_analysis_results
Caption: level between all the identified cell types, we performed differential gene expression (DGE) analysis (**Table S3**)  Table S3. Differential expression analysis results, related to Figure 2
Genes (732): EQTN RSRP1 CHD9 SERF1B ANKRD7 TEKT2 TIMP2 ADIG ELOF1 ZFAND5 MNS1 SPATA24 IQCF5 PLEKHH2 H2AC19 MT-ND2 JUN FRZB MT-ND1 CLDND2 CATSPERZ KRABD1 MRPL34 BCAP31 CREM ACTL7B ROPN1L C12orf42 MFAP2 TEKT3 IPO5 C10orf62 APOD HOOK1 PTCH1 COL6A3 LYZL6 CETN1 C1orf185 WASHC3 TPPP2 ACSBG2 TMEM210 PCYT2 PRPH ZPBP GSTA1 MTCH2 KIF2B MCL1 ZPBP2 GTSF1L NKAPL TUBG1 TPP2 RPL13 RPL26L1 TSSK1B SDC2 HLA-B LEMD1 SURF2 ATP5IF1 PIGN CCDC91 SHCBP1L LAMC3 ECRG4 SH3GLB1 ZNRF4 ACTB MRPS25 TEX44 CCDC89 EXOSC7 LYAR SPATA7 UBQLN3 CFAP53 TBPL1 CD74 HSPB9 SMKR1 DYNLRB2 LARP1B CFD TIMM10 IGFBP4 LY6E C1R DDI1 GADD45G SRSF2 PHLDA1 ATP1A1 TMEM190 MT-ND4 NDRG3 DNAJC5B RNF141 GARIN1B NTMT1 RABIF C16orf82 ADIRF SSX2IP TTC29 RPL17-C18orf32 BRAP CHCT1 FAM229A PCSK1N PPM1G IGF1 TEX38 TMEM89 REXO5 BTG2 GSTT4 SPATA6 ADAMTS1 GARIN4 CCDC169 SPACA7 BBIP1 CEP170 LTBP4 TSACC PSAP TUBA3D SPATA19 GARIN3 TUBB4B MGP RPS27 CMTM1 SYNE2 PENK PIH1D2 CHST12 MTX1 GLUL VCF1 COX5A SFRP1 PACRG STAR SNED1 NCOR2 RNASE1 PIERCE1 ZDHHC3 RNF151 DUSP1 TSSK6 PRM2 NFKBIB NDUFA8 TMEM247 KLHL7 BPIFA3 NUPR2 ABCA8 TEX30 DKKL1 C1orf56 ECHDC2 S100A6 CIMIP2A ZFP36L1 TNP1 SYTL2 SPATA33 MS4A5 THBD SFRP4 PGAM2 GTF2A2 GKAP1 PRNP HLA-C CABYR TRIM13 DCUN1D1 GK2 CTNNA2 LUC7L3 ATP6V0B C16orf95 PDHA2 PFN4 H2AJ ASB17 MT1E HLA-A LRTOMT TRAPPC5 TCP11 FBXO32 GHITM LYPD4 PFKP AKAP19 RNF138 YBX1 OSCP1 BRDT PLPP3 DENND2B TMCO5A DUSP2 DUT C8orf88 POMP SH3BGRL3 C11orf97 APOC1 CCDC42 PCBP2 FOXS1 SPACA1 CEBPD SERPINE2 EMILIN1 EGR1 MRPS15 LRWD1 COX7A2 CEP41 TSKS LYZL2 CRISPLD2 DDX25 MS4A6E IGFBP2 ZFP36 NT5C GGN RPL10L ISLR TRIM36 TEX26 CCNA1 NELFE BGN TTC39A PLAAT5 EPDR1 NENF NME5 COX7B2 LRRC27 MT2A SPINK2 RPL39L PGF C5orf52 IRGC MISFA TCP10L LTBP1 GSG1 H1-7 ARL4A HLA-E PSMA4 EIF5A FEM1B SOX4 TEKTIP1 CCDC136 CIMAP3 TMCO2 KRT13 DEFB119 ENAH ERICH2 CCDC110 CCN1 COL6A2 SPMIP6 TEX35 MT-ND5 IER2 NFKBIA CALCOCO2 ACTRT2 IFTAP CDKN3 SPEM1 MEA1 PSMG1 PROCA1 COL15A1 PHF7 SPATA22 PPP3R2 IQCF1 CD9 MAT2A TMEM191C SLC38A2 KLHDC9 PPDPF IQCF2 SYCE3 CYP11A1 WFDC3 DNALI1 PSORS1C1 FAM209A PPP2R3C SLC40A1 CBY2 TEX53 ACRV1 SPATA9 SPATS1 FN1 GNG2 SPMIP3 IQGAP2 FLNA MRPL47 COL1A2 APOE ICA1 SPACA9 DRICH1 FBLN2 ARF5 CDH11 YBEY AKAP3 TEX54 BCL2L14 NAA20 IZUMO2 C1S DXO FBXO25 FAM209B PRM3 SERPINB6 PTN ACRBP TMSB10 HNRNPDL YBX2 KCNMB1 PBK AMN1 POLR1D P3R3URF CCDC7 CCT7 KLF2 TXN MRPL51 CABS1 EGR2 OBSL1 SPATA16 FNDC8 SMCP SPACA3 MID1IP1 IGFBP6 TAF9 CIMIP1 FOS FBXO39 RPL28 VIM KLHDC8A MYG1 GUCA1A APOA1 VCAN PRSS54 TEX55 C11orf65 GSTM2 AQP5 FMC1 CLPB EMC3 GTSF1 TNFAIP6 DNAAF3 NACA2 CFAP36 ATAD1 MLF1 PGP CLEC11A FNDC11 SSMEM1 GOLGA6L7 MKRN2 MPC2 NFKBIZ PPP1R7 PLAAT1 LAMB2 HSPA4L ALKBH7 SPMIP9 JPT1 SNU13 COL3A1 A2M CCDC82 MARCHF10 POLR2I FHL5 IFI27 TPD52L3 FUZ CCDC196 RASD1 DNAJA1 CEP112 IFT22 RPL7A CALR3 NHLRC3 CALM3 IFT57 TMBIM6 NDUFAF3 PHKG2 C22orf23 RAMP1 HMGB4 DESI1 ZNHIT2 SPEM2 GPX4 APH1B C20orf144 MAEL YBX3 TSPYL2 DRG1 CCN2 SPATA46 ENG TFAM PPP1R2C SPATA12 RNF32 CFAP90 ZC3H14 EHD1 KRT17 TEX51 LMO4 ODC1 PTTG1 PLK5 MT1M AFG1L EFCAB10 CCND1 DPCD STARD10 TMED10 PAFAH1B1 CCNL1 MT-CYB ADSS1 KLF6 TRAPPC12 BAG5 TAF10 MBD3L1 DBF4 ITM2B CLU LKAAEAR1 TBL2 SLC22A3 MT-CO3 BOD1L2 MFF PSMD6 CHPF PDGFRB ASRGL1 AHRR TSSK2 TENM2 SPMIP5 FOSB FBXW5 AURKAIP1 COX8C CCNB2 GSTM3 MT-ATP6 PGBDF RAC1 DAW1 IGFBP5 MXRA8 FAM81B KPNA2 HMOX2 COXFA4L3 UBB NRIP3 TNNC1 AEBP1 CAST ADAD1 SRPK2 GAMT CRISP2 MFAP4 MAP2K2 LYZL4 PTCH2 CCNY CFAP206 SLF2 CLXN KIF9 S100A4 H2AC18 NR4A1 GLRX2 FSCN3 DCN CHGA CCIN GAPDHS XBP1 WIPI2 CFAP276 FANCD2OS SBSPON CRABP2 DDX39A JUNB LDHC LELP1 SPA17 TSPAN16 SLC29A1 COA8 UBL4B PPP1R36 GARIN5A DDX17 PDXK HEMGN ARMC12 UBE2N FAM229B FANK1 ABHD1 PSMF1 CMTM2 SWI5 KLHL42 CCDC54 YIPF6 TEX29 ODF2 HSPB6 SAXO1 SELENOP CCDC70 TEX46 PCSK7 DNAL1 SPATA18 CCSER2 FATE1 EPHX1 HNRNPA0 ZMYND10 DNAJC4 SLC9B1 ERLN MT1X KAT2A CIMIP6 SETD9 RAB3B PCOLCE COL1A1 MORN5 SH3RF2 TJP3 SOCS3 UBA52 C20orf141 CIMIP4 FGL2 GLIPR1L2 GOLGA6L2 PPP1R15A MFAP3L RPP38 GSN SPACA4 SYPL1 SCP2D1 TIMP3 OSER1 OLAH PGK2 PDCL2 PRM1 MDK DNAJC15 TRABD2A TTC23L SERF1A CENPU SUV39H2 CCDC126 CFAP97D1 VRK3 TBC1D21 DNAJB8 CCT2 OTUB2 SPATA3 TMIGD3 CIBAR1 GYG1 SPAG6 SUN3 IRF1 BRI3 CLGN RPS10 MT-ND4L NPC2 TCIM PSMA6 CYLC2 GNAS PCP2 MYC COL6A1 SPESP1 RNF114 MT-CO2 F3 TIMD4 DNAJA4 B2M PAIP2 GSTM1 YPEL1 GADD45B RUVBL2 ROPN1B GMPS AMZ2 TUBA3C HSPB1 HLA-DRA KHDRBS3 CCT6B SCCPDH IZUMO4 RBM3 PSMG2 GID4 SPACDR SAMD4A SPATA17 SOFU1 FBXO24 CD99 TYSND1 SPATA4 C11orf71 INO80C RHOB BANF2 ACTL9 NDUFV3 CFAP210 TMEM225B MORN2 ACTRT3 WSB1 ACOT13 LYZL1 PPP1R2B C12orf60 MT-ND3 KLHDC3 FTMT C10orf53 CAPZA3 TEKT1 OAZ3 LUM ATP6V1F PCSK4 HSP90AA1 CKB MYH3 CHPT1 TULP2 ROPN1 RBAK-RBAKDN TMED2 RPS26 GADD45A SUN5 LCA5L TMEM270 DDX4 DYDC1 CFAP300 MT-CO1 SPON2 LCNL1 C1orf105 ANTKMT AXL ACTL7A SNAP29 CARHSP1

Column: mmc4.xlsx-Fibrotic_peritubular_myoid_cell-Table_S3_Differential_expression_analysis_results
Caption: level between all the identified cell types, we performed differential gene expression (DGE) analysis (**Table S3**)  Table S3. Differential expression analysis results, related to Figure 2
Genes (170): CLEC11A ALKBH7 ANKRD7 LDHC GSTM5 RPL41 GSG1 TNP1 NQO1 SPATA4 TSSK2 GPX4 CPE GTSF1L JUNB AIF1L GARIN3 OAZ3 ROPN1L HMGB4 PPP1R15A TSACC TPPP3 MT-ND1 PGBDF CDKN3 SPMIP6 TCP10L EXOSC7 FTL C7 PROCA1 RPL36 NTRK2 TSPAN16 ROPN1B CD74 MT-CO2 UPK3BL1 IQCF2 TMCO2 CARHSP1 SPA17 RPS27L MFAP5 ZFP36 IGFBP7 TSSK6 H2AJ TCP11 JPT1 CCSER2 CLEC3B CRISP2 HLA-DPB1 TMEM225B INSL3 HLA-DRA CPM RPL21 CCDC70 RPL9 MGLL MYH11 S100A11 PHF7 RHOB CCDC91 MISFA GARIN5A TUBB4B AURKAIP1 TRIM36 DUSP1 NOP53 PHLDA1 GABARAP RPS28 CST3 EIF5 ODF2 MLF1 PFKP RPLP0 CEBPD PRM1 EIF5A DCUN1D1 IZUMO4 EGR1 SPINK2 SMCP RBP1 HSP90AA1 MT-CO1 MARCKSL1 TEX26 HINT1 PCBP2 SPMIP9 PRM2 ACTA2 AKAP19 RPS2 KRT17 RPS27 GSN DNAJC5B C10orf62 APOE CMTM2 H1-7 S100A6 IFITM2 ITM2B SRSF9 FOS GSTM2 UBL4B IRGC ECRG4 C16orf82 RPL31 BANF2 CLPB RPS26 GSTM1 JUN PTGDS FAM229B DLK1 CCN5 CCDC196 MT2A IFI27 RNF151 SERF2 COX7A2 IGFBP4 RPL36A ROPN1 THY1 PLAC9 GADD45G PCP2 SPACA4 NUPR2 SOCS3 CSTB TAGLN SERPINE2 IGF1 IGFBP3 IER2 ACTB VCF1 GAPDHS ZMYND10 BTG2 CFD SPAG6 S100A10 DKKL1 MORN5 SMIM14 CRIP1 NRIP3 MT-CO3 ZPBP2 MPC2

Column: mmc4.xlsx-Sertoli_cells-Table_S3_Differential_expression_analysis_results
Caption: level between all the identified cell types, we performed differential gene expression (DGE) analysis (**Table S3**)  Table S3. Differential expression analysis results, related to Figure 2
Genes (1076): ZC3H14 REEP3 GLIPR1L2 SAMD4A TMEM210 NR4A1 GAGE13 MRPL41 DGCR6L SLC25A6 ZDHHC19 LZIC APOA1 TEX38 ULK4 TEX26 ZC2HC1C ADSS1 KIZ CALD1 NECTIN3 PSMA4 MRPL36 ATAD1 PRSS50 RNF138 VCF1 ACOT13 CARHSP1 DDX20 TMCO5A SUV39H2 DZIP3 RPL39 ASRGL1 MYL9 LRR1 FAM228A PRND IFT122 SPATA3 FAM216A RPS17 CST9L ROPN1L CCDC110 RPP38 TXN SPEM2 AKAP1 TIMM50 DRG1 GLRX2 C1orf105 FBXW5 GTF2H2 CCT2 MLLT10 C6orf52 SMKR1 GADD45B C5orf58 REG3G MS4A5 DLK1 PPIL6 PCSK4 TUBA3D CFAP45 TENT5C TMX4 HMGN5 ENDOG PRSS21 RPUSD3 MGST3 FRZB SPACA3 BST2 C10orf62 MAPK10 CENPH SEPTIN12 SPATA12 S100A11 CAPRIN1 TMBIM4 VDAC1 MTCH2 EHD1 PDCD5 CCDC74A THUMPD3 NRIP3 IFT57 UBE2N TEX46 PIERCE1 LYL1 ANKRD7 NACA2 SBNO1 G6PD CHPT1 BRDT HVCN1 GSTA2 GLUL NUDT21 FBXO24 MEIOC DNAJA4 ROPN1B C9orf43 GTF2A2 TCP10L UBN1 BEX4 GAGE12J ADAD1 GGPS1 KHDRBS3 PSMG1 GUCA1A NICOL1 GOLGA6L7 DYRK3 PDE6D ACTB C5orf52 ABRACL INPP1 ERLN RGS22 NARF GSTA4 SERF1B CCNY OSR2 PIAS2 PSENEN LRWD1 PPP1CC PLAAT1 WFDC3 MT-ATP6 SF1 TSACC LZTFL1 DXO CIBAR1 GK2 GPS2 C16orf82 UQCRQ CIMIP4 EEF1D XYLT2 DEPP1 RPS3A LY6K ACSBG2 SRSF12 PPP1R2 PRM1 DPEP1 FNDC8 PKIG SYCP3 AARD UTP18 CCIN NENF YBX2 HBB MT-ND4L HSPA1A CBY2 MARCHF8 PGAM2 PON1 DKKL1 UBQLN3 SUPT20H SVBP CD151 RABIF HLA-A CENPW TYSND1 RPL26L1 TCEAL5 CXCL16 MAGED2 ASB17 NOSIP EFCAB11 DRC10 FOSB FTMT GKAP1 CCDC196 AHRR CCT6B CCDC42 UBL4B MNS1 PPP3R2 HIRIP3 GAMT DNAJB1 CLEC18C ARMC12 NDUFAF3 C11orf71 BRI3 CHST13 KIF2C RPL26 TUSC1 COPRS PRPH IFT22 ACRBP MBD3L1 CCDC136 CHCT1 CRISP2 FAM229B LGALS3 PPP1R2B INTS6 SYNGR4 CCDC126 COX7A2 TCEAL9 CCDC112 SMIM10 BEX2 PDCL2 INSL3 PGP PSMC5 POLR2A KIF5B ERICH2 PRSS54 RPS27 RNF32 RPL22 REC114 APH1B KRT17 FHL5 PEBP1 CDKN2D HSPH1 MORN2 CAPZA3 TRPT1 CHCHD10 EPS8 CETN1 COXFA4L3 TPR ALDH9A1 TMCO2 NDFIP1 NME5 BRD7 C15orf61 ZPBP2 CENPS RNF113B HSPA1B FNDC11 HDGFL3 SKP1 CCDC90B SPATA19 CSRP1 B9D1 DBF4 EIF5A2 ACTL6A DMRTB1 GAGE12F SPATA7 ATPAF1 HEMGN CLGN H1-7 RPL21 CUL3 IZUMO4 WDR54 UPF3A SPATA17 CEBPD GTSF1L SCP2D1 IRGC FANK1 NT5C3B SPATA16 IFITM2 TUBB4B KDM5B YBX1 PTDSS2 TP53I13 PPP1R2C ZMYND10 SLC25A4 KIF9 SRSF7 CETN3 CCK STX8 TUBA1A MOK TAF10 CKS2 CTSF ADAM18 TEX101 ID4 TCEAL4 SPARC LYLDT1 C20orf144 EI24 CNTD1 IQGAP2 GARIN3 MORF4L2 ODC1 FAM8A1 NECTIN2 AQP5 TAF9 CMTM1 GMNN YBX3 BOD1L2 MS4A6E C8orf88 TXNIP CLDND2 MLXIPL MYH3 TPPP2 NDUFA11 NUDT11 NAA38 CEP112 CCDC89 SPATA9 STPG3 MGP RPL18A DZIP1 POLR2J3 HOATZ ARPC5L C11orf96 LYAR CFD MRPS15 CABS1 TEKT5 SYCP1 PIH1D2 TMEM191C FMC1 SPATA22 ODF2 SLC39A3 COX5A BBX H4C3 SOFU1 BPIFA3 PLAAT5 CKLF VCX2 MAPT TMSB4X AKR1B1 SSMEM1 MYL12B PAGE2 FTH1 IZUMO2 SET FSCN3 SPATA46 PDHA2 CFAP298 TMEM190 RPL36A SLC25A33 TUBB SUN5 TEX35 C1orf122 MLF1 BMERB1 CHKA WDR53 PAGE2B TTC29 LEMD1 DAW1 MCL1 RPL31 TCP1 TSSK2 DNAJA1 RPL14 DNAJC4 GSTA1 C16orf95 LRRC71 YEATS4 CCDC74B TSSK3 PDXDC1 PRPS2 FAM229A MYL6 GALNS CALCOCO2 MYG1 CTSC S100A16 UBE2S CIMIP6 TPM3 LRRFIP2 CEP70 LELP1 SPACA4 SAT1 CLPB ACE S100A10 RBMXL2 FBXO25 TMEM14B URI1 SPATA4 FKBP4 JPT1 HABP4 SLC39A13 RACK1 MID1IP1 CMTM2 GAGE2A VIM CIAPIN1 CCNH SPDYA IFI6 ACTL7B TERB2 CD99 GGN LSM6 VCX3B DNAL1 NAE1 NUF2 DESI1 C1orf56 TMEM270 TIMP1 AURKC SNCG ELAVL2 SPA17 DHFR ADGB RIBC2 ATP5F1C SH3GLB1 SH3BGRL ACTL9 H3-3B AMN1 ADI1 TSSK1B SSX2IP DPEP3 ARHGAP29 PCM1 ANAPC11 GLIPR1L1 PROCA1 NINJ1 PSIP1 THOC3 H2AJ C16orf86 DYNLT2B RBAK-RBAKDN MRPL42 RHOC UBC DNAJC2 PAGE1 ITM2B ODAD4 CHIC2 DYDC1 GSTM2 XAGE1A C10orf53 ANKLE2 SCCPDH CATSPERZ RPL34 SOD3 SSNA1 IFT88 GID4 BTG1 ROPN1 SURF2 TUBA1B CRELD2 BEX1 CBX3 RPL41 RPL36 ACTRT2 ALDH1A1 CXCL2 CALR3 DYNC2I2 GSG1 PON2 GRK4 RNF151 RPS4X ACTA2 B2M ESS2 SPATS1 SLC25A31 MTCH1 ANKRD31 REXO5 RPL6 ZWILCH SNU13 OBSL1 YBEY PFN4 MRGBP MEIOB TBPL1 IGFBP6 BOLL SMC1B NDUFB11 NSG1 AKAP19 SPATA18 COA8 LRTOMT ATP5IF1 NGLY1 PSMF1 SIVA1 RBL2 SPMIP3 MT-ND5 RAC1 RBP1 TSGA10 MRPL51 PRDX1 BCL2L14 PPDPF CLU TNP1 JAM2 ABHD1 USP2 APOD ATP6V0C TSPAN16 UBE2T HNRNPA1 COX7B2 RPL9 EGR2 DNAAF3 PLEKHO1 CBX1 TCEAL8 SH3GL3 NDRG3 SYCP2 PHYHIPL CENPU MARCHF10 TESMIN EXOSC9 FANCD2OS TRABD2A RPLP0 CEP63 GLRX5 TPM2 ATP23 AKAP12 FEZ1 PPFIA1 HLA-DRB1 CENPV CRYAB NUPR2 FAM236A COX8C SCP2 CABYR CCDC62 IRF1 SAP30 HMGN1 DESI2 TRIM36 OSCP1 FHL2 TSKS PIERCE2 SPARCL1 S100A4 UBR7 FTL DEFB123 P3R3URF CIMAP3 ZMYND12 JAK1 LYZL6 CDKN3 GARIN5A DSN1 MYH11 IER3 RNF114 SPEM1 HORMAD1 TPD52L3 PGK2 UQCC2 PCNA HES4 CCDC7 RPL37 HENMT1 STARD10 BBIP1 ALG8 ARF4 CFAP90 PSME1 LSM4 SWI5 C1orf185 IFI27 SECISBP2 RUVBL2 ADIRF CCT4 PRH1 DDX39A CEP170 IQCF2 MORN5 GPX4 GINS2 RPS4Y1 ZPBP PTTG1 USP1 RPL39L PINK1 H1-2 PFN2 TIMM10 MRPS6 SPESP1 PSMG2 YPEL1 SPATA24 HMOX2 C16orf90 POLR2I SPATA33 ERG28 CREM SPMIP2 HDGFL1 ZNHIT2 BSCL2 PKMYT1 RPL10A GOLGA6L2 OAZ3 TEX44 RPL3 WIPI2 BEX3 OIP5 CFAP36 PLK1 SPACA9 SMC3 SDF2L1 CCDC54 SPMIP4 EIF5 GSTM1 MFF SPMIP5 MT-CYB MT-ND3 VRK3 CHLSN GAPDHS TUBA3C KDM1A FAM209B MYCBPAP TOMM7 NUDT1 CFAP300 TRIM13 LPGAT1 SRP14 CD320 DNMT1 MIF SQLE GUK1 C5orf47 SPMIP6 NEK2 TEX30 CIMAP1D PRR30 PPP1R35 HACD3 TEKT3 CIRBP TPGS2 CEP43 GMPS PABPC3 SRPK2 MND1 PAGE5 RBM3 MEIG1 C20orf141 LDHC ANXA2 MBD1 RBM46 TAGLN S100A6 BAG5 PSMD6 CEP350 CCER1 PRM2 GLRX3 PHTF1 GTSF1 TKTL2 HSPA4L PPP2R1B RPS8 H2AC18 SMCP DRICH1 RNF141 COX8A CHCHD6 HLA-DPA1 SYCE2 TMEM89 ZCWPW1 RCN2 CCNB2 UQCR11 CCDC169 DNALI1 MISFA AGBL5 CFAP206 BEX5 HSF2BP RRP7A KLF5 CFAP53 KNSTRN CCDC34 TRAPPC12 SMC4 DPP7 CCSER2 MTX1 XAGE1B ZNF688 ANTKMT SPINK2 FAM204A TYMS GAGE1 H2AC19 CIMIP1 PRDX6 PHF7 FAM174C VCX TBL2 SLC9B1 TMEM38B HINT3 GOT1L1 ACRV1 SDCBP GSN DDX4 FUZ LYPD4 LYZL4 ECRG4 ZBTB32 CLXN TEKTIP1 SRM ZDHHC3 PCP2 LARP1B CCDC70 PSMA8 EGR4 MFAP3L RPL10 CCDC85B DNAJB8 PSORS1C1 PNRC1 SPMIP9 FAM81B TCEAL2 TEX51 CCNA1 LYZL1 BANF2 AURKAIP1 OSER1 TCP11 BRAP SGO2 CFAP276 SPACA7 SERPINF1 PAFAH1B1 SAYSD1 HLA-DRA DDIT3 RPL18 KPNA2 EIF3G SNAP29 TESC MKRN2 LRRC46 CIB4 RSPH9 FKBP6 AMZ2 OXLD1 EQTN TAX1BP3 DYNLRB2 DALRD3 C22orf23 HLA-DPB1 AFG1L CFAP97D1 SPATA6 ADAD2 TBC1D21 DNAJC18 IGFBP2 C11orf65 DUSP18 TRAPPC2L MARCKSL1 RMND5B GARIN1B OTUB2 DEFB119 SAC3D1 LRRCC1 HMGN3 PSME2 SHCBP1L SPACDR TRAPPC1 CLEC18B ELOF1 ADIG PDCD7 CIMIP2A ACTRT3 ZNF846 SPACA1 TRAPPC5 IQCF5 PGAM1 CFAP210 LCA5L LACTB2 SYPL1 SERPINB6 TM2D1 MYL6B GSTT4 DNAJC15 DNAJC1 PHKG2 RANGRF TSSK6 MAEL KLHDC9 DNAJC5B PRKAR2A NDUFS7 NELFE ATP6V1E2 DUSP1 DCN SCGB3A1 TEX53 MCRIP1 RSPH1 CFAP141 TMEM14C ZNRF4 CDV3 TOP2A TMIGD3 COL6A2 CMAS LDHB TUBG1 LKAAEAR1 DDX25 MDH1B SPMAP2 GARIN4 SLC25A46 LRRC27 HLA-C MPC2 YWHAB BAG1 NDUFV3 SNAPC5 ATP1B3 PCSK1N TTC39A NBDY HMGB4 HSPA2 DUSP2 TEX48 EFCAB10 SLC6A16 FATE1 MNDA PBK PPIB SERF1A IQCF1 CALM3 IFTAP KRABD1 HPRT1 MORF4L1 NEURL1 IFITM3 VTN ABHD2 PPP1R7 SRRM2 EEF1A1 DCUN1D1 PKM TKTL1 SERPINA5 PABPC1 SYCE3 PGBDF HMGA1 RNFT1 ARL4A LRRC73 SRPK1 CLIC1 LGALS1 CTNNA2 PSAP SPATA31F3 RASSF8 LRRIQ3 ACTL7A AK9 MEA1 SH3RF2 PPM1G ALKBH7 PDXK VCY KIF2B FAM209A PPP1R36 PTOV1 CEP41 ENG WASHC3 RBBP7 ECH1 TPI1 PFKP TUBA3E CLDN11 TEKT2 SMARCA4 NKAPL CCDC91 SETD3 EID1 CNTRL PAIP2 DPCD SPINT2 RPL13A GPANK1 HSPB9 PCYT2 AKAP3 H2AZ2 EFHC1 ZNF821 IGLL1 NFKBIB RPL10L TMEM225B TIMD4 HSP90AA1 SPAG6 CCDC88A LYZL2 CD74 EPHX1
